Paper: PMC7459308
Source: Rummagene, which extracts columns of genes from supplementary tables. Genes are given as human symbols even where the study used another organism, and not in the table's order.

Column: 41598_2020_Article_71186.nxml--Idx
Caption: With these 6**1**  The candidate midgut proteins that interacted with P. falciparumF3B2C5D8B5A5A4C4H4H5C3D1B8C2D2E2C7A8E8D3E4C8D6E5G7
Genes (15): DIO2, C5, C2, UBA7, ARHGEF15, F3, MSH5, DIO3, C4A, NDUFA2, C3, C7, PLEKHM1, SEMA4D, ACKR2
